Paper: PMC12470987
Source: Rummagene, which extracts columns of genes from supplementary tables. Genes are given as human symbols even where the study used another organism, and not in the table's order.

Column: ijms-26-09231.nxml-Table_1-Protein
Genes (31): ATG2B, WIPI2, DNAJB9, BAG3, BNIP1, NBR1, ATG7, ATG14, ALDH1A3, BNIP3, STX4, ULK1, ATG9A, ATF4, HSPA8, CCL2, DYNLT1, EEF2K, FUNDC1, BDNF, ATG5, ATG13, HMGB1, FOXO3, CAMKK2, ATG3, AURKA, DAB2IP, DNAJB1, CAMK2A, ATG12
